Paper: PMC9134388
Source: Rummagene, which extracts columns of genes from supplementary tables. Genes are given as human symbols even where the study used another organism, and not in the table's order.

Column: ao1c07059_si_002.xlsx-Figure_S2_Genes_in_modules-TF
Caption: ao1c07059_si_002.xlsx
Genes (73): RXRA, EGR2, RREB1, NOTO, ZBTB4, DRGX, SKI, HES5, FOXA3, TBP, FOXO6, E2F3, FOXB1, TFAP2A, PTF1A, RELB, SRF, REST, RUNX1, ZNF83, GSX2, E4F1, NR4A1, ZNF549, ZNF410, SREBF2, SP1, ESR2, TCF7L2, KLF10, HBP1, EBF3, PAX4, EHF, PROX1, NFIB, TGIF1, BACH1, BARX1, ZNF706, NRL, EGR3, ZIC1, PRRX2, DLX2, NFATC1, HNF1B, ZSCAN31, RFX1, HES7, HOXA1, TEAD2, ZC3H8, FOXC1, CBX2, TBX1, PATZ1, OTX1, ZFHX3, DLX6, IRF8, TP73, VEZF1, ZBTB26, REPIN1, GLYR1, ZKSCAN1, PRRX1, PAX8, ZNF382, ETV2, STAT3, PROP1

Column: ao1c07059_si_004.xlsx-Table_S5_Protein_profilling-Unnamed_1
Caption: ao1c07059_si_004.xlsx
Genes (194): BGN, CPB2, S100A8, HP, LTBP2, ACAN, CHADL, APOE, BASP1, NAGA, MPP1, CD177, COL4A2, CSPG4, HAPLN3, CRYM, CPN1, CRISP3, SNCG, CPN2, S100P, COL2A1, ITIH1, HTRA1, CHAD, PRKACB, STOM, HAPLN1, SUCLG2, PRG4, SDF4, CTSG, AMBP, IGFBP5, SLC4A1, CPA3, MYLK, PKLR, KERA, EPB41, CRABP1, UBLCP1, PROS1, CNBP, C7, APOA1, CAT, ITIH3, DDI2, C5, BAZ1B, QKI, ADD2, H1-10, ELN, WBP2, APOB, SERPING1, PLG, YOD1, MFAP2, ARL8B, CFP, SLC2A1, CNMD, LYZ, CD5L, NUDT9, OLFML3, HSPG2, VIT, BPGM, TIMP3, EMILIN3, FLOT1, COL12A1, CANX, PCOLCE, COMP, AZGP1, APOA2, CLEC11A, C1S, APOD, CAMP, NUDT3, PLP1, PTGES3, ANXA3, CP, HMGN5, RAD23A, F5, DMTN, APOC1, COA6, FMOD, DCN, PCOLCE2, UBE2V2, MDK, SRPX2, RPS25, CXCL12, SELENOP, LIMA1, TNFAIP8, PGM2L1, COL11A1, COL1A1, HINT2, PLXDC2, COL11A2, C1QB, C1R, GNB4, MATN2, C4BPA, EMILIN1, MAMDC2, PTMS, MUCL1, APOM, ATP6V1G1, S100A9, CFB, MIF, GPX3, RARRES2, PFN2, FN3K, DPT, SERPINA3, ASPN, NUCLEOLIN, MME, OLFML1, AGRN, COCH, HIBADH, GAP43, ITGA2B, CILP, BMPER, PIP, A2M, FGFBP2, ALAD, ANXA7, RPS14, FABP5, SPARC, COL3A1, COL1A2, IGFALS, TMSB4X, HABP2, APOH, SPTA1, C1QC, EPB42, ADSL, PXN, RCN2, LSAMP, MARCKS, MPO, PON1, RPIA, ATP5PD, LAMB2, HRG, MFAP5, COL16A1, TXNDC12, FBN1, SERPINF1, SDHA, F13A1, PPBP, GP1BB, LAMA2, RPL10A, NRIP2, SVIL, KLKB1, MYDGF, FCN2, PROCR, APOC3, TGFBI, SLPI, APOL1, DSC3

Column: ao1c07059_si_004.xlsx-Table_S5_Protein_profilling-Unnamed_26
Caption: ao1c07059_si_004.xlsx
Genes (171): YOD1, COCH, RPS14, FCN2, SLPI, APOB, FN1, EPB42, SERPING1, FBN1, S100A9, PIP, C4BPA, AGRN, ITIH3, TIMP3, ASPN, STOM, PLA2G2A, COL11A1, TNC, CFB, CD5L, CP, CLEC3B, CSPG4, LTF, RPL36A, CPB2, CPN2, ANXA7, APOC2, CTSG, APOA2, COL3A1, APOA1, BAZ1B, PPBP, C5, COL12A1, MFAP5, FBXO7, UBE2V1, CAMP, APCS, C1R, ITGA2B, H2BC11, ACAN, GP1BB, DMTN, HTRA1, APOE, APOC1, CNMD, GPX3, CAT, PRG4, CXCL12, FN3K, EMILIN3, HABP2, ANXA3, PRELP, APOH, PON1, CHADL, UBE2V2, BMPER, CPN1, RPS25, CA1, COL11A2, CHAD, SPTA1, CD177, PGM2L1, HSPG2, COL2A1, GAPDH, LYZ, OLFML3, LAMA2, HP, COMP, CA2, IGFALS, DSC3, SLC2A1, JCHAIN, ITIH1, OLFML1, PLG, DPT, VIT, SELENOP, FGFBP2, COL16A1, PROS1, MAMDC2, COL1A2, FMOD, SNCA, ADSL, KLKB1, FLOT1, EPB41, ALAD, BNC2, CLEC11A, BPGM, CPA3, WBP2, ELN, RARRES2, H1-10, F13A1, LAMB2, PKLR, EMILIN1, APOC3, PCOLCE2, HRG, IGFBP5, MDK, RHCE, SERPINF1, SERPINA3, C1QB, BLVRB, AGO2, DCN, PCOLCE, APOM, SRPX2, F5, MPO, CILP, COL4A2, RPL10A, MATN2, C1QC, CFP, PRDX2, A2M, HAPLN1, RAD23A, TGFBI, MPP1, SLC4A1, CRISP3, AZGP1, C7, TPSB2, UBAC1, LTBP2, HAPLN3, S100P, MUCL1, AHSP, C1S, S100A8, AMBP, ANG, APOL1, RPIA, DDI2, APOD, SAA2-SAA4, PLXDC2, MFAP2

Column: ao1c07059_si_004.xlsx-Table_S5_Protein_profilling-Unnamed_65
Caption: ao1c07059_si_004.xlsx
Genes (164): CAT, ASPN, ANXA3, DMTN, BLVRB, GP1BB, C1QB, COL3A1, APOC1, SERPINF1, PIP, COL1A2, HAPLN3, IGFALS, CRISP3, C5, BPGM, PLG, PCOLCE2, IGFBP5, SLC4A1, COL2A1, COL12A1, UBE2V1, WBP2, OLFML1, CTSG, MUCL1, SELENOP, SPTA1, STOM, PPBP, HSPG2, RPL10A, LYZ, F9, CFP, APOE, CHADL, TGM2, CILP, A2M, COL11A1, AMBP, MATN2, ITIH1, GPX3, SLPI, C4BPA, FCN2, CPB2, LTF, S100A9, BGN, OLFML3, F5, BMPER, PRG4, COL16A1, RNASE4, CNMD, COMP, HAPLN1, ITIH4, ITGA2B, LAMA2, AZGP1, CHAD, CA1, ITIH3, MDK, SERPING1, SRPX2, ANXA7, BAZ1B, FN3K, PROS1, KLKB1, COL1A1, APOC3, MAMDC2, APOD, APOA2, JCHAIN, DPT, VIT, PLXDC2, TGFBI, CFH, CFB, SERPINA3, RARRES2, EPB42, C1S, DSC3, APOL1, CD177, S100A8, PGM2L1, ELN, PRELP, HABP2, EMILIN1, GAPDH, HRG, APOB, DDI2, SLC2A1, HP, LTBP2, MFAP2, ADD2, EPB41, S100P, ALAD, ACAN, AGRN, EMILIN3, TIMP3, PRDX2, UBE2V2, RAD23A, DCN, BNC2, ADSL, CPN2, FBN1, APOM, F13A1, C1R, C7, RPS25, H1-10, HTRA1, FBXO7, CXCL12, PON1, CAMP, CSPG4, YOD1, COCH, PKLR, CPA3, MPO, PCOLCE, CLEC11A, RPIA, FLOT1, CP, CPN1, APOA1, COL11A2, LAMB2, MPP1, SAA4, FGFBP2, FMOD, RPS14, MFAP5, PLA2G2A, CD5L, APOH, C1QC, COL4A2
